Source: Rummagene, which extracts columns of genes from supplementary tables. Genes are given as human symbols even where the study used another organism, and not in the table's order.

Genes (146): ADM AHNAK ANGPTL4 ANKRD37 ANXA2 B2M BHLHE41 BIRC3 BTG1 BTG2 CA9 CAV1 CAV2 CAVIN1 CAVIN3 CCN1 CCND1 CD24 CD63 CD81 CDKN1A CIMAP1B COL23A1 COXFA4L2 CRIP2 CYP2J2 DARS1 DDIT4 DEPP1 DNAJA1 DUSP1 EGFR EGLN3 EGR1 EHD2 EIF1 EIF4A3 EMP3 ENO2 ENPP3 ESYT2 FAU FOS FOSB GALNT14 H3-3B HES4 HILPDA HLA-A HLA-B HLA-C HNRNPA1 HPCAL1 HSP90AB1 IDS IER2 IFI16 IFITM3 IGFBP3 IKBIP INSIG2 IRX3 JUN JUNB JUND LDHA LGALS1 LGALS3 LPCAT1 MAFF MAP1LC3B MARCKS MIF MXI1 MYADM MYC MYOF MZT2A NFIL3 NNMT NOL3 NPM1 NR4A1 OGFRL1 P4HA1 PFKP PKM PLOD2 PNRC1 PPP1R15A PYGL RACK1 RBMX RNASET2 RPL10 RPL10A RPL11 RPL17 RPL18 RPL18A RPL21 RPL23A RPL27A RPS14 RPS15A RPS18 RPS19 RPS2 RPS27A RPS3 RPS5 RPS8 RSL1D1 S100A10 S100A6 SAP30 SEC61G SEMA5B SEPTIN7 SERTAD1 SLC16A3 SLC2A1 SLC2A3 SLC38A1 SOCS3 SPIRE1 SRSF7 TAF1D TAGLN2 TAPBP TIMP1 TLR3 TMEM176A TMEM91 TMSB10 TNIP1 TPI1 TPM1 TYMP UBC VEGFA VIM XBP1 YBX3 ZFP36 ZNF395
Column: EMS206782-supplement-Table_S4.xlsx-S4_Epithelial_TvsN_DEGs-Table_S4_Epithelial_cell_tumor_vs_normal_differentially_expressed_genes_Related_to_Figure_2

Genes (201): ABAT ABCC6 ACAA1 ACADSB ACAT1 ACO1 ACP5 ACSF2 ACSM2B ACY1 ADH6 ADI1 AFM AGMAT AGXT2 AIFM1 AK4 AKR1A1 ALAD ALB ALDH2 ALDH4A1 ALDH6A1 ALDOB AOX1 AP1M2 APOM AQP1 ASPDH ASS1 ATP1A1 ATP5F1A ATP5F1E ATP5ME ATP5MF ATP5MG AZGP1 BBOX1 BDH2 BHMT BHMT2 BKGD BPHL C3orf85 CA2 CALM1 CAPN3 CAT CHDH CLTRN CMBL COX7B COXFA4 CPM CRYL1 CTSA CTSB CTSH CTXN3 CUBN CYP4A11 CYP4F3 DAB2 DAO DBI DCXR DDC DIO1 DNAJC12 DPEP1 DPYS EAF2 ECHS1 ECI2 EHHADH EPB41L3 ETNK2 FABP1 FAM151A FBP1 FMO1 FTL FUT6 G6PC1 GALM GATM GCSH GGACT GGH GHITM GLYAT GLYATL1 GPD1 GPX3 GSTA1 GSTA2 HADH HAO2 HGD HIBCH HPD IDH1 ISCU IYD KCNJ15 KL LAMTOR5 LDHB LRP2 LSM3 MAF MCCD1 MIOX MME MPDZ MSRA MT-CO1 MT-CO2 MT-CO3 MT-CYB MT-ND1 MT-ND2 MT-ND3 MT-ND4 MT-ND4L MT-ND5 MT1F MT1G MT1H NAT8 NOX4 NPL OGDHL PAH PBLD PCK1 PCK2 PCSK1N PDZK1IP1 PEBP1 PEPD PFKFB2 PIPOX PLCL1 PLG PRAP1 PRDX1 PRLR PRODH2 PSAT1 PTH1R QPRT RAB11FIP3 RAB29 RBP5 RIDA RNF152 SAT2 SELENOP SERF2 SFXN2 SHMT1 SIGIRR SLC13A1 SLC13A2 SLC13A3 SLC16A9 SLC22A12 SLC22A6 SLC22A8 SLC23A1 SLC25A10 SLC25A5 SLC27A2 SLC34A1 SLC36A2 SLC47A2 SLC4A4 SLC5A12 SLC7A8 SLC7A9 SMIM24 SOD1 SORD ST13 ST3GAL1 SUCLG1 SUCLG2 TFCP2L1 TKFC TMA7 TMEM174 TMT1A TNFRSF21 TST UGT2B7 UQCR11 USP2 VNN1 WDR72 XPNPEP2
Column: EMS206782-supplement-Table_S4.xlsx-S4_Epithelial_TvsN_DEGs-Unnamed_1

Genes (42): ATF3 BPTF BRD2 CEBPB CEBPD CHD1 CHD2 DEK EGR1 ELL2 EPC1 ETS1 ETS2 FOS FOSL2 FOXO3 FUS HNF4A IRF1 JMJD1C JMJD6 JUN JUNB JUND KDM6B KLF10 KLF4 KMT2A MAFF MXI1 MYC NBN NFE2L2 NFIL3 NR4A1 SAP30 SRSF3 STAT3 SUMO2 TAF7 XBP1 ZEB2
Column: EMS206782-supplement-Table_S5.xlsx-S5_Epithelial_TvsN_TRs-Table_S5_Epithelial_cell_tumor_vs_normal_differential_transcriptional_regulators_Related_to_Figure_2

Genes (215): ABCG1 ACE ADAMTS4 ADGRL4 AFAP1L1 AGRN AKAP13 ALPK3 ANGPT2 ANKRD26 APLP2 ARHGAP18 ARHGDIB ARHGEF7 BID C1orf54 CA2 CALU CCND2 CD93 CD99 CDH13 CDK2AP1 CERK CHKA CHST15 CLEC14A CLSTN1 CNOT6L COL15A1 COL18A1 COL4A1 COL4A2 COL8A1 COPS8 CPM CREB3L2 CSTB CTNNB1 CXCR4 CYB5A DBI DEPTOR DGKD DGKH DIAPH2 DIPK2B DLL4 DOCK6 DOCK9 DPYSL3 DUSP6 DYSF ECSCR EDNRB EFNA1 EGLN1 ELMO1 EOGT ERLEC1 ESAM ESM1 F2R F2RL3 FBN1 FGD4 FILIP1 FNDC3B FOLH1 FRMD8 FSTL1 FYN GABRD GALNT1 GALNT18 GJA1 GNAI1 GNAS GNG10 GRB10 HES4 HEY1 HK1 HMCN1 HMGN1 HRH1 HSPG2 HTRA1 IGF2R IGFBP3 IGFBP7 IL3RA INHBB INSR IPO11 IQGAP2 IRAG2 ITGA2 ITGA5 ITGA6 IVNS1ABP JAG1 JAG2 JAK1 JAM3 JDP2 JUP KCNE3 KCNQ1 LAMA4 LAMB1 LAMC1 LAPTM5 LAYN LBH LIMS1 LOXL2 LRATD1 LXN MAGI1 MAP1B MAP2K3 MCAM MCF2L MFSD6 MGLL MLEC MLXIP MMP14 MPZL1 MPZL2 MRTFB MYO10 MYO1B MYO6 NDST1 NECTIN2 NETO2 NFIB NID1 NID2 NRARP NRP1 NRP2 OAZ2 OSBPL1A P2RY1 PCDH17 PDCL PDGFD PECAM1 PGM2L1 PIP5K1C PITPNC1 PLD1 PLEKHA1 PLVAP PLXNA2 PLXND1 PMEPA1 PON2 PPP1CB PREX1 PRSS23 PTP4A3 PTPRK PXDN RAB13 RALA RASGRP3 RGCC RNF145 RPS6KA2 SCARB1 SDC3 SDF4 SEMA3F SEMA6B SERPINI1 SH3GLB1 SH3PXD2A SIPA1L2 SLC12A2 SLC22A23 SMTN SPARC SPARCL1 SPOCK2 STC1 STRBP SULF2 TCF4 TGFB1 THBS1 TIPE1 TMCC3 TMEM132A TMEM150C TMOD2 TNFRSF4 TOP1 TP53I11 TP53INP2 TSPAN13 TSPAN5 UBALD2 UBE2K UNC5B UXS1 VASH1 VIM VWA1 VWF WWTR1 YWHAH
Column: EMS206782-supplement-Table_S6.xlsx-S6_Endothelial_TvsN_DEGs-Table_S6_Endothelial_cell_tumor_vs_normal_differentially_expressed_genes_Related_to_Figure_3

Genes (16): CEBPD CRHBP FMO2 GLUL HLA-DRA HSPB1 KLF2 MEIS2 MT1E MT1M MT1X MT2A NFKBIA PLAT S100A6 SERPING1
Column: EMS206782-supplement-Table_S6.xlsx-S6_Endothelial_TvsN_DEGs-Unnamed_1

Genes (86): A2M ANGPTL4 ANKRD28 ARHGAP15 ARHGAP18 ARHGDIB ARPC2 B2M BST2 BTN3A2 C1orf54 CALR CAMK2N1 CCDC102B CD248 CD36 COL18A1 COL1A2 COL3A1 COL4A1 COL4A2 COL5A2 COL5A3 COL6A1 COL6A2 COL6A3 COXFA4L2 CST3 CYBA CYGB EBF2 ELK3 ENPEP EPB41L1 F2R FABP5 FBN1 GMFG HLA-A HLA-B HLA-C HSPA5 IFI27 IFI27L2 IGFBP4 ITGB1 KCNJ8 LGALS3BP LHFPL6 LPL LZTS1 MARCKSL1 NGFR NRP1 OLFML2A OLFML2B OST4 PDIA3 PGF PIEZO2 PLIN2 PLXDC1 PMEPA1 PPIB PRSS23 PSMB8 PSMB9 PXDN RGS5 ROMO1 RPLP2 RPS15A RPS29 RUNX1 SEPTIN4 SH3RF1 SLC12A2 SMARCB1 SPARC SPATS2L SULF1 THY1 TMSB10 TMSB4X UACA ZMIZ1
Column: EMS206782-supplement-Table_S7.xlsx-S7_Pericyte_TvsN_DEGs-Table_S7_Pericyte_tumor_vs_normal_differentially_expressed_genes_Related_to_Figure_3

Genes (27): ATP1B1 COXFA4 CRYAB GADD45B ITIH5 KLF2 LTBP1 MT-ATP6 MT-CO2 MT-CO3 MT-CYB MT-ND1 MT-ND2 MT-ND3 MT-ND4 MT-ND5 NTRK2 NTRK3 PRELP RERGL RGCC RHOB RRAD S100A6 TIMP3 TXNIP UMOD
Column: EMS206782-supplement-Table_S7.xlsx-S7_Pericyte_TvsN_DEGs-Unnamed_1

Genes (27): ALDH2 ANXA1 APOL1 ARF1 ARPC1B ATP6V0B CACYBP CD70 COX17 FABP6 GUK1 H2AZ1 HSPD1 NCEH1 NDUFAB1 PFDN2 PHLDA2 PRDX1 PRELID1 PRR13 PSMA2 PSMD14 PTER QPRT S100A1 SEC11C SQSTM1
Column: EMS206782-supplement-Table_S9.xlsx-S9_chr14q_loss_DEGs-Table_S9_Chromosome_14q_loss_differentially_expressed_genes_Related_to_Figure_4

Genes (49): ACTR10 AHNAK2 ARLN ATP5MJ BNIP3L BTBD7 CALM1 CHMP4A CHURC1 CIRBP CNIH1 COX16 CRIP2 DDX24 DHRS4L2 DMKN DNAJC22 EAPP EEF1A1 EFEMP2 ERH ERO1A FERMT2 FKBP3 ID1 IFI27L2 ISCA2 NDUFB1 NEDD8 NPC2 NUDT14 PFKL PSMA6 PSME1 RBPMS RNASEH2C RPL28 RPL29 RPL36AL RPL37 RPS29 SERPINA1 SLIRP SNX6 SRSF5 TMED10 TMEM256 TPT1 VCAN
Column: EMS206782-supplement-Table_S9.xlsx-S9_chr14q_loss_DEGs-Unnamed_1

Genes (218): ABCB6 ADAM12 AGPAT5 AK4 ALDOA ALDOC ALKBH5 AMPD3 ANKRD37 ANKZF1 APLN ARFGEF3 ARHGEF37 ARID3A ARL10 ARLN ARRDC4 ATG9A B3GNT4 BCKDK BHLHE41 BICDL2 BNIP3 BNIP3L BTF3L4 C2orf72 CA9 CALHM6 CCSAP CD82 CDK6 CEP250 CFAP410 CFAP96 CHSY1 CIART CLIP4 COL5A1 COL7A1 COXFA4L2 CTSW DDIT4 DENND11 DHRS13 DIPK2A DKK3 DNAH11 DOCK10 DOK3 DPCD DTNA DYNC2I1 EFEMP2 EFNA3 EGLN1 EGLN3 EHD3 ENO1 ENO2 ENPEP EPAS1 EPOP ERO1A FAM162A FAM219A FAM234B FGF11 FOXD1 FYN GAPDH GBE1 GJA3 GNG5 GPI GPR146 GPT2 GYS1 HDHD5 HERC3 HILPDA HK1 HK2 IDS IKBKG INSIG2 IPMK KALRN KBTBD11 KCTD11 KDM3A KDM4B KDM5B KIAA1191 KLHDC7A KRABD3 KRT81 KSR1 L1CAM LDHA LGALS8 LNPK LONP1 LOX LRIG1 LRP1 LRRC58 MAP2K1 MAPK7 MINDY2 MNMIP1 MPI MTCL1 MTFP1 MUC1 MXI1 MYH10 NCKIPSD NDRG1 NIM1K NMU NRN1 NT5E NUDT18 NXPH4 P2RY11 P4HA1 P4HA2 PAM PDK1 PDK3 PFKFB4 PFKL PGAM1 PGAM4 PGK1 PGM1 PHKA2 PIGA PIGH PLAGL1 PLOD2 PLXNB3 PNMA2 POFUT4 POLR2A PPFIA4 PPP1R16A PPP1R3B PPP1R3C PPP2R1B PPP2R5B PRELID2 PRKAA2 PRR5L PTPN14 PTPRU QSOX1 RAB20 RAB6B RALGDS RASSF2 RIMKLA RIOK3 RIT1 RLF RNF145 RNF24 RORA RRAGA RSBN1 RTL8C SAMTOR SCD SEC61G SERPINE1 SERPING1 SFXN1 SHMT2 SLC16A3 SLC1A1 SLC25A36 SLC35E1 SLC4A8 SLC6A8 SNTA1 SNX25 SPAG4 STBD1 STC1 STC2 SYTL2 TCAF2 TGOLN2 THBS1 TLCD3A TM9SF4 TMCC1 TMEM102 TMEM145 TMEM45A TNS1 TP53I11 TPD52 TPI1 TXNIP UBTD2 VKORC1 VLDLR WDR54 WNT5B WSB1 XPNPEP1 YEATS2 ZNF395 ZNF470 ZNF654 ZP1 ZSWIM5
Column: EMS206782-supplement-Table_S10.xlsx-S10_HIF-1_specific_metagene-Table_S10_HIF-1_specific_metagene_Related_to_Figure_4

Genes (217): ABCB6 ADAM12 AGPAT5 AK4 ALDOA ALDOC ALKBH5 AMPD3 ANKRD37 ANKZF1 APLN ARFGEF3 ARHGEF37 ARID3A ARL10 ARLN ARRDC4 ATG9A B3GNT4 BCKDK BHLHE41 BICDL2 BNIP3 BNIP3L BTF3L4 C2orf72 CA9 CALHM6 CCSAP CD82 CDK6 CEP250 CFAP410 CFAP96 CHSY1 CIART CLIP4 COL5A1 COL7A1 COXFA4L2 CTSW DDIT4 DENND11 DHRS13 DIPK2A DKK3 DNAH11 DOCK10 DOK3 DPCD DTNA DYNC2I1 EFEMP2 EFNA3 EGLN1 EGLN3 EHD3 ENO1 ENO2 ENPEP EPAS1 EPOP ERO1A FAM162A FAM219A FAM234B FGF11 FOXD1 FYN GAPDH GBE1 GJA3 GNG5 GPI GPR146 GPT2 GYS1 HDHD5 HERC3 HILPDA HK1 HK2 IDS IKBKG INSIG2 IPMK KALRN KBTBD11 KCTD11 KDM3A KDM4B KDM5B KIAA1191 KLHDC7A KRABD3 KRT81 KSR1 L1CAM LDHA LGALS8 LNPK LONP1 LOX LRIG1 LRP1 LRRC58 MAP2K1 MAPK7 MINDY2 MNMIP1 MPI MTCL1 MTFP1 MUC1 MXI1 MYH10 NCKIPSD NDRG1 NMU NRN1 NT5E NUDT18 NXPH4 P2RY11 P4HA1 P4HA2 PAM PDK1 PDK3 PFKFB4 PFKL PGAM1 PGAM4 PGK1 PGM1 PHKA2 PIGA PIGH PLAGL1 PLOD2 PLXNB3 PNMA2 POFUT4 POLR2A PPFIA4 PPP1R16A PPP1R3B PPP1R3C PPP2R1B PPP2R5B PRELID2 PRKAA2 PRR5L PTPN14 PTPRU QSOX1 RAB20 RAB6B RALGDS RASSF2 RIMKLA RIOK3 RIT1 RLF RNF145 RNF24 RORA RRAGA RSBN1 RTL8C SAMTOR SCD SEC61G SERPINE1 SERPING1 SFXN1 SHMT2 SLC16A3 SLC1A1 SLC25A36 SLC35E1 SLC4A8 SLC6A8 SNTA1 SNX25 SPAG4 STBD1 STC1 STC2 SYTL2 TCAF2 TGOLN2 THBS1 TLCD3A TM9SF4 TMCC1 TMEM102 TMEM145 TMEM45A TNS1 TP53I11 TPD52 TPI1 TXNIP UBTD2 VKORC1 VLDLR WDR54 WNT5B WSB1 XPNPEP1 YEATS2 ZNF395 ZNF470 ZNF654 ZP1 ZSWIM5
Column: EMS206782-supplement-Table_S10.xlsx-S10_HIF-1_specific_metagene-Unnamed_1

Genes (19): AHR ARRDC3 ASB2 CCND1 CDCP1 CLEC4E CP HMOX1 IRS2 ITGB8 MACC1 MGLL OTUB2 PDZD2 PLEKHG4B SEMA5B SYT13 TGM2 TRIB3
Column: EMS206782-supplement-Table_S11.xlsx-S11_HIF-2_specific_metagene-Table_S11_HIF-2_specific_metagene_Related_to_Figure_4; EMS206782-supplement-Table_S11.xlsx-S11_HIF-2_specific_metagene-Unnamed_1

Genes (24): ACAT1 ACSM2B AMN ANXA4 AQP1 BBOX1 BKGD CCND1 CDHR5 CRIP1 CUBN FXYD2 GSTA1 LRP2 MIF MIOX MYL6 NAT8 PDZK1IP1 PPIA SERF2 SLC16A9 SLC6A13 SMIM24
Column: EMS206782-supplement-Table_S12.xlsx-S12_ccRCC_ITH_modules-Table_S12_ccRCC_intratumor_heterogeneity_modules_Related_to_Figure_5

Genes (11): C11orf96 CAV1 CEBPB CP FSTL3 IGFBP5 MT2A RPS19 S100A6 SERPINE1 VIM
Column: EMS206782-supplement-Table_S12.xlsx-S12_ccRCC_ITH_modules-Unnamed_1

Genes (20): CCL2 CDKN1A CEBPD CXCL2 DNAJA1 FOS HSPD1 HSPE1 HSPH1 ICAM1 IER2 JUN JUNB MYC NAMPT NR4A1 PHLDA1 PNRC1 SERTAD1 SOD2
Column: EMS206782-supplement-Table_S12.xlsx-S12_ccRCC_ITH_modules-Unnamed_2

Genes (121): A1CF ACAA2 ACAD11 ACADM ACAT1 ACE2 ACO2 ACSM2A ACSM2B ADH5 AGMAT AIFM1 AIG1 AKR1A1 AKR7A3 ALDH1A1 AMACR AMN ANPEP ANXA4 APOM AQP1 ASRGL1 ATP5F1E ATP5MC3 ATP5ME ATP5MF ATP5PD AZGP1 BBOX1 BHMT BKGD BNIP3 BSG CALML4 CAMK2N1 CAT CCND1 CDHR5 CFI CLDN2 CLTRN CNDP2 COX5B COX7B CRYL1 CRYZ CTSB CTSH CUBN CXCL14 CYB5A DAB2 DDAH1 DDC DNPH1 ECH1 ECHS1 ERBB3 FAHD1 FMO1 FXYD2 GAL3ST1 GALNT11 GAMT GCHFR GLYAT GLYATL1 GPX3 GPX4 GSTA1 GSTA2 HMGN3 HMOX1 HNF4A ISOC2 ITM2B KHK LGALS2 LIME1 LRP2 LRRC19 MIF MIOX MYL6 NAT8 NDUFA1 NDUFA13 NDUFB1 NDUFC1 PBLD PDZK1 PDZK1IP1 PEBP1 PKM PPIA PRDX2 PRELID1 RBP5 SERF2 SH3YL1 SHMT1 SLC16A12 SLC16A9 SLC17A3 SLC22A12 SLC22A2 SLC25A11 SLC37A4 SLC39A5 SLC3A1 SLC6A13 SLCO4C1 SMIM24 TECR TFEC TMEM37 TXN UGT2A3 UQCR11 UQCRQ
Column: EMS206782-supplement-Table_S14.xlsx-S14_ccRCC_extended_ITH_modules-Table_S14_ccRCC_extended_intratumor_heterogeneity_modules_Related_to_Figure_5

Genes (77): C11orf96 C12orf57 C1R C1S CAV1 CEBPB CP FAU FSTL3 FTH1 IER3 IGFBP5 LGALS1 MT1E MT1F MT1X MT2A NAP1L1 PTMA RPL10 RPL10A RPL11 RPL13 RPL14 RPL15 RPL17 RPL18 RPL18A RPL19 RPL21 RPL22 RPL23A RPL26 RPL3 RPL30 RPL32 RPL34 RPL35A RPL36 RPL36A RPL37 RPL37A RPL39 RPL41 RPL5 RPL6 RPL7A RPL8 RPL9 RPLP0 RPS12 RPS13 RPS14 RPS15 RPS15A RPS18 RPS19 RPS2 RPS21 RPS23 RPS25 RPS27 RPS27A RPS3 RPS3A RPS4X RPS5 RPS8 RPS9 S100A6 SELENOM SERPINE1 SOD2 SPON2 TGM2 TMSB10 VIM
Column: EMS206782-supplement-Table_S14.xlsx-S14_ccRCC_extended_ITH_modules-Unnamed_1

Genes (84): ARID5B ARL5B ATF3 BAG3 BTG2 CCL2 CCN1 CCNL1 CDKN1A CEBPD CHD1 CHORDC1 COQ10B CRIP1 CSRNP1 CXCL2 CYCS DCUN1D3 DDX3X DDX5 DNAJA1 DNAJB1 EGR1 EIF1 EIF4A3 ETS1 ETS2 FOS FOSB FOSL2 GABARAPL1 GADD45B H3-3B HSP90AA1 HSP90AB1 HSPA1A HSPA1B HSPA8 HSPD1 HSPE1 HSPH1 ICAM1 IER2 IER3 IL6ST IRF1 JUN JUNB JUND KLF10 LMNA MAFF MAP1LC3B MAT2A MCL1 MIDN MYC NAMPT NFE2L2 NFIL3 NFKBIA NFKBIZ NNMT NR4A1 NUDT4 PHLDA1 PNRC1 PPP1R15A PPP1R15B RLF RND3 SERTAD1 SFPQ SLC2A3 SOCS3 SOD2 STAT3 TAF7 TOP1 VMP1 WTAP YBX3 ZC3H12A ZFP36
Column: EMS206782-supplement-Table_S14.xlsx-S14_ccRCC_extended_ITH_modules-Unnamed_2

Paper: PMC7617885
